Paper: PMC11014861
Gene lists read by software from the paper's tables and supplementary files (Rummagene). Names were converted to human gene symbols, whatever the organism studied; row order is not kept.

Column: 41598_2024_58343_MOESM2_ESM.xlsx-Supplemental_Table_1-Supplemental_Table_1_Rare_Exonic_Variants_from_Known_Risk_Genes_Present_in_Sagittal_Cranosynostosis_Cases
Genes (37): BBS9, BMP3, BMP7, BMPER, CDC45, CTCF, EP300, ERF, FGF4, FGFR2, FGFR3, FOS, FREM1, GINS2, GLI3, IFT140, IGF1R, IKZF1, IL11RA, JUND, MMP23B, MTA2, NELL1, POR, PTH2R, PTPRD, RUNX2, SIX1, SIX2, SMAD6, SMO, SMURF1, TBX21, TCF12, TWIST1, ZBP1, ZNF217
